Paper: PMC9841012
Source: Rummagene, which extracts columns of genes from supplementary tables. Genes are given as human symbols even where the study used another organism, and not in the table's order.

Column: 41419_2023_5564_MOESM1_ESM.docx-0-Antibodies
Caption: the ImageJ software. Primary antibodies used in the experiment was listed in Supplementary Table **S1**  Supplementary Material 1
Genes (6): YBX1, ULK2, GAPDH, ULK1, MAP1LC3B, ACTB
